Paper: PMC5849405
Gene lists read by software from the paper's tables and supplementary files (Rummagene). Names were converted to human gene symbols, whatever the organism studied; row order is not kept.

Column: v1.xml-Table_1-Gene
Genes (5): FBXL4, MT-ND4, MT-ND5, NDUFS8, POLG
